Paper: PMC10584920 (part 1 of 2)
Source: Rummagene, which extracts columns of genes from supplementary tables. Genes are given as human symbols even where the study used another organism, and not in the table's order.

Column: 41467_2023_42445_MOESM6_ESM.xlsx-Figure_1d-Unnamed_1; 41467_2023_42445_MOESM5_ESM.xlsx-Supplementary_Table_4-Bait_Gene; 41467_2023_42445_MOESM5_ESM.xlsx-Supplementary_Table_4-Bait_Ensembl_Gene_ID
Caption: Source Data
Genes (9): CXCL8, TNF, CSF2, CCL2, IL6, CCL5, IL23A, IL32, IL1B

Column: 41467_2023_42445_MOESM6_ESM.xlsx-Figure_1e-Network_nodes
Caption: Source Data
Genes (5): REL, TF, NFKB1, RELA, RELB

Column: 41467_2023_42445_MOESM6_ESM.xlsx-Figure_1f-Network_edges
Caption: Source Data
Genes (7): ATF2, FOSL2, JUN, FOSL1, FOS, JUNB, FOSB

Column: 41467_2023_42445_MOESM6_ESM.xlsx-Figure_1f-Unnamed_1
Caption: Source Data
Genes (6): JUNB, FOSB, FOSL1, JUN, FOSL2, ATF2

Column: 41467_2023_42445_MOESM6_ESM.xlsx-Figure_1f-Network_nodes
Caption: Source Data
Genes (8): JUNB, FOSL2, FOSB, TF, ATF2, JUN, FOSL1, FOS

Column: 41467_2023_42445_MOESM6_ESM.xlsx-Figure_2e-bait_gene; 41467_2023_42445_MOESM6_ESM.xlsx-Figure_2f-Unnamed_1; 41467_2023_42445_MOESM6_ESM.xlsx-Figure_2g-Unnamed_1
Caption: Source Data
Genes (18): IL32, IFNG, IL18, IL6, TNF, CXCL8, CSF2, IFNB1, CX3CL1, IL1RN, TNFSF15, IL10, IL1B, IL23A, CCL2, IL12B, CCL5, CCL15

Column: 41467_2023_42445_MOESM6_ESM.xlsx-Figure_2f-eY1H_interactions; 41467_2023_42445_MOESM6_ESM.xlsx-Figure_2g-eY1H_interactions
Caption: Source Data
Genes (129): NFIA, NFIX, SALL3, PLAGL1, PROX1, DBX1, SPIB, TFAP2A, TF, NRL, RARG, NFIL3, ZNF581, NFIC, ZNF740, ESRRG, HOXA1, RARA, RARB, HOXC5, REL, KLF2, TFAP2B, KLF3, SIX3, MAZ, RORA, TFAP2E, NFIB, ZNF281, MLX, ZBTB7A, SPIC, NR5A2, GABPA, MAX, NKX2-3, BHLHE22, MSC, LHX4, EBF3, PLAGL2, SIX6, KLF4, NR2C2, SOX11, EVX2, ELF3, HEY2, SOX14, TCF12, HOXC8, NR2F2, ELK4, MITF, TCF3, MAFB, ELF2, GLIS2, TFEC, PLAG1, ZDHHC7, ZIC1, ETS1, ZFY, ESRRA, NR2F6, KLF15, ERF, EBF1, NKX2-2, ZNF606, KLF12, IRX5, MEOX1, HHEX, ARX, SP4, TBX20, ZNF549, ZIC3, NR1H4, MAFG, ZNF711, NKX2-1, WT1, HOXB4, ESRRB, ZNF524, KLF7, ALX4, FOXH1, RFX2, THRB, ETV7, SATB2, ZCCHC7, ZNF599, RXRG, HNF4A, RXRA, GCM1, KLF17, NR4A2, MYF6, TCF4, SNAI1, HOXA6, SMAD3, SPI1, ETV3, NR1D2, RORC, HSF2, ZSCAN4, ZNF710, MAFF, ETV1, NR1I2, ZBTB7B, ATOH1, NR4A1, HOXA2, ZBTB10, SMAD4, IRX6, ELK1, TFAP4, NR2F1

Column: 41467_2023_42445_MOESM6_ESM.xlsx-Figure_2f-pY1H_interactions; 41467_2023_42445_MOESM6_ESM.xlsx-Figure_2g-pY1H_interactions
Caption: Source Data
Genes (90): ESR1, DLX2, RXRA, TF, RXRG, GATAD2A, TWIST2, RORC, MXD3, SHOX, SMAD3, TEAD4, HOXB7, HIF1A, RARA, GLI3, E2F4, SAFB2, MXI1, NFKB1, IRF9, SOX6, ATF2, NR1I2, NR2F2, ESR2, MLX, HNF4A, ZFPM2, THRA, STAT1, NCOA3, NR4A2, NR2C2, ESRRA, GATA1, SMAD1, NR4A1, ESRRG, NFYA, RELA, ARNT, IKZF3, YY1, SMAD4, FOS, IKZF4, CLOCK, PBX1, MXD1, NR2C1, FOSL2, IRX4, MAX, SAFB, EGR1, USF1, SMAD5, TFAP2A, MBD2, MLXIPL, ZNF24, SKI, PIN1, SOX5, NCOA1, ZBTB32, RARG, FOSB, HOXC8, HOXA5, FOSL1, VDR, BMAL1, RARB, NR1H3, REL, JUN, TP63, JUNB, MYC, PPARD, ATF3, TFDP1, DACH1, TP53, NFYB, ZNF446, RELB, ISL1

Column: 41467_2023_42445_MOESM6_ESM.xlsx-Figure_2f-Unnamed_6; 41467_2023_42445_MOESM6_ESM.xlsx-Figure_2g-Unnamed_6; 41467_2023_42445_MOESM5_ESM.xlsx-Supplementary_Table_8-Bait_Gene; 41467_2023_42445_MOESM5_ESM.xlsx-Supplementary_Table_8-Bait_Ensembl_Gene_ID
Caption: Source Data
Genes (15): CCL5, IFNB1, IL32, IL6, IL18, IL1B, TNF, CSF2, TNFSF15, CCL2, IL10, CXCL8, IL12B, CCL15, IL23A

Column: 41467_2023_42445_MOESM6_ESM.xlsx-Figure_3a-Network_edges
Caption: Source Data
Genes (95): RXRA, TBP, SMAD4, GLI3, PPARD, NR1I2, MLX, JUNB, RARB, PPARG, SMAD5, MYCN, ESR2, RXRG, NR1H3, MAF, NR1I3, ZBTB32, IKZF3, NFYA, NR1H4, MXD1, ARNT, ZBTB16, ATF2, GATAD2A, STAT1, PCGF2, NCOA3, SMAD3, ESR1, DACH1, VDR, RARG, DLX2, NR2C2, FOSL1, TFDP1, HOXB7, BMAL1, IRF9, HINFP, ZNF24, ESRRA, MXD3, MAX, HNF4A, MXI1, ISL1, SAFB, FOS, RELA, TP53, MAFK, E2F4, NR0B1, RELB, DDIT3, REL, NR2C1, TWIST2, MNT, MYC, NR3C1, THRB, ATF4, IRX4, CEBPG, NR1H2, ZNF133, JUN, RARA, FOSB, MBD3, E2F1, HIF1A, PIN1, POU2F2, PPARA, ATF3, MAZ, ESRRG, HOXC8, MXD4, THRA, SHOX, NFYC, GATA1, FOSL2, NCOA1, HMGA1, SMAD1, MTERF4, NFKB1, EGR1

Column: 41467_2023_42445_MOESM6_ESM.xlsx-Figure_3a-Unnamed_1
Caption: Source Data
Genes (97): SAFB2, MXD1, MLXIPL, FOSL2, ESRRA, NR1H3, ATF4, RARG, ISL1, SKI, SOX6, POU5F1, NR4A2, FOSB, MAFF, HOXB7, RARB, VDR, PBX1, REL, NR4A1, TP53, USF1, PPARD, POU2F2, HIF1A, DR1, TFDP2, FOSL1, SOX5, NR2C2, MAFK, STAT1, BMAL2, HNF4A, TP63, ZNF281, NCOA3, IRX4, MAZ, SIM1, FOS, NCOA1, RELA, CREB3, CEBPG, ZBTB32, SIM2, NFE2L1, MXD3, TEAD4, NFYB, MAX, PPARG, SMAD4, ZFP91, RORC, ATF2, MXI1, ZFPM2, SMAD5, SMAD3, PLSCR1, RXRA, ESRRG, ETS1, DDIT3, NR2F2, NR1I2, CLOCK, HOXA5, THAP7, MYC, ZBTB16, HSF2, RXRG, E2F4, TFDP1, ATF3, THRA, IKZF5, SMYD3, YY1, ZNF446, JUN, NR2F1, IKZF4, MAFG, RELB, JUNB, ESR2, MLX, SMAD1, TFAP2A, MBD2, MLXIP, E2F1

Column: 41467_2023_42445_MOESM6_ESM.xlsx-Figure_3a-Network_nodes
Caption: Source Data
Genes (138): SOX6, ZBTB32, GLI3, ESR2, THAP7, REL, NFKB1, EGR1, NR2C1, IKZF4, MAFF, SMAD1, NR2F2, NCOA3, SAFB, SOX5, FOSL1, SKI, SHOX, SIM2, THRA, BMAL1, NFYC, RARA, DDIT3, HMGA1, PIN1, NFE2L1, VDR, SMYD3, E2F4, YY1, SMAD3, NR2C2, HOXA5, NR1H2, JUNB, PCGF2, MAF, NR1I2, POU2F2, NR2F1, FOSL2, IKZF5, JUN, IRF9, PBX1, FOSB, NCOA1, TF, PPARG, ATF3, ZNF24, MNT, SMAD5, ZNF133, SMAD4, NR0B1, TP53, ZFPM2, MAFG, MYC, MXD1, RORC, ATF2, TFDP1, RELB, PPARD, MAX, MBD3, NFYB, RXRA, ESRRG, STAT1, DLX2, CLOCK, GATAD2A, HINFP, NR3C1, ATF4, CEBPG, MTERF4, MLXIPL, MAZ, MYCN, IRX4, NFYA, MXI1, THRB, ZNF281, HIF1A, TEAD4, HOXC8, FOS, HNF4A, PLSCR1, SAFB2, ARNT, CREB3, RXRG, NR1I3, PPARA, ESRRA, ZNF446, NR1H3, SIM1, GATA1, E2F1, TFDP2, ZFP91, MLX, NR4A1, BMAL2, ISL1, IKZF3, MXD3, RELA, RARG, MAFK, TBP, ETS1, HSF2, MLXIP, ZBTB16, MXD4, TWIST2, ESR1, TFAP2A, HOXB7, POU5F1, DR1, NR1H4, DACH1, RARB, MBD2, USF1, NR4A2, TP63

Column: 41467_2023_42445_MOESM6_ESM.xlsx-Figure_3b-TF; 41467_2023_42445_MOESM5_ESM.xlsx-Supplementary_Table_9-TF
Caption: Source Data
Genes (137): SMAD4, MBD3, REL, NCOA1, ZNF281, FOS, HMGA1, TFDP2, SOX6, MAFG, NFYA, ESR2, MAFK, IKZF3, SAFB, ZNF133, NFKB1, PBX1, PIN1, NR1H3, MXD3, ZNF446, RARB, MXD1, THRB, ZFPM2, NR2F1, IRX4, ZBTB16, NR2C2, YY1, JUNB, IKZF4, PPARD, STAT1, GATAD2A, TP53, BMAL1, JUN, BMAL2, ESRRG, TP63, PCGF2, E2F1, SHOX, NFYB, NR0B1, NFYC, IKZF5, POU2F2, PPARG, TWIST2, HOXC8, SIM1, NR2C1, CLOCK, TEAD4, DR1, NR2F2, ATF4, HOXA5, PLSCR1, USF1, MBD2, TFAP2A, ESRRA, ARNT, SIM2, SAFB2, THAP7, TFDP1, CEBPG, NR1I2, FOSL1, MAZ, MAX, VDR, HSF2, CREB3, NR4A1, MLXIP, DLX2, ESR1, POU5F1, GATA1, ZNF24, FOSL2, MLX, FOSB, NR3C1, ZFP91, DDIT3, MTERF4, SOX5, IRF9, RORC, HOXB7, RARA, GLI3, NCOA3, RELA, SMAD3, PPARA, RELB, ATF3, HNF4A, NR1I3, RXRA, MAFF, MNT, MYC, ATF2, MYCN, ISL1, SKI, NR1H4, HIF1A, NR4A2, MXD4, RARG, ETS1, NFE2L1, MLXIPL, DACH1, MAF, MXI1, SMYD3, EGR1, RXRG, HINFP, E2F4, THRA, TBP, NR1H2, ZBTB32, SMAD1, SMAD5

Column: 41467_2023_42445_MOESM6_ESM.xlsx-Figure_3c-TF1
Caption: Source Data
Genes (79): NR2F1, SMAD3, EGR1, FOS, ESR1, NR4A1, E2F4, FOSB, SHOX, JUN, RXRA, ESRRG, FOSL1, PPARG, RXRG, ATF4, RARG, MAX, RELA, PIN1, ETS1, ATF3, NR4A2, HOXA5, CREB3, NCOA3, MYC, BMAL1, SAFB, GATA1, DLX2, PPARA, IRX4, ATF2, MLX, NR2C1, HMGA1, ZNF24, NR1I2, NFKB1, TP53, E2F1, MAFG, CEBPG, GATAD2A, MXD1, NFYB, DACH1, SMAD1, SMAD5, DR1, FOSL2, NR0B1, GLI3, MAFK, NR1H4, ESRRA, DDIT3, REL, BMAL2, HNF4A, MAFF, VDR, RARB, NCOA1, NR1H3, HOXB7, ESR2, PPARD, IRF9, NFYA, HINFP, HSF2, ARNT, NR1H2, HIF1A, RARA, HOXC8, IKZF3

Column: 41467_2023_42445_MOESM6_ESM.xlsx-Figure_3c-TF2
Caption: Source Data
Genes (99): NR1H3, ESR2, RARG, NFE2L1, NCOA3, MYC, NR2C2, NFYB, NR2F2, SMYD3, MXD4, NR1H4, SMAD3, IKZF4, MLXIP, TWIST2, MAF, ESRRA, SKI, NR0B1, NR1I2, YY1, FOSL1, CLOCK, MAFK, ZFPM2, SAFB2, PLSCR1, POU2F2, SOX5, TFAP2A, HOXC8, MLX, TEAD4, SIM2, DDIT3, PPARA, MBD3, TFDP2, MLXIPL, MAZ, NR3C1, ZFP91, THRB, FOSL2, NR1I3, SMAD1, SIM1, ISL1, TBP, NCOA1, RELA, CEBPG, STAT1, TP53, RXRG, IKZF5, SMAD5, THAP7, MTERF4, PCGF2, ZBTB16, VDR, ZNF446, ZNF281, PIN1, NFYC, FOSB, RXRA, HOXB7, RARA, RORC, POU5F1, ZBTB32, PBX1, JUN, USF1, MXD1, THRA, MBD2, JUNB, FOS, SOX6, TP63, IKZF3, HNF4A, RARB, HIF1A, PPARG, MAFG, TFDP1, RELB, SMAD4, MXI1, ZNF133, MXD3, MYCN, MNT, PPARD

Column: 41467_2023_42445_MOESM6_ESM.xlsx-Figure_3e-TF1; 41467_2023_42445_MOESM6_ESM.xlsx-Figure_3f-TF1; 41467_2023_42445_MOESM5_ESM.xlsx-Supplementary_Table_10-TF1; 41467_2023_42445_MOESM5_ESM.xlsx-Supplementary_Table_10-TF1_Ensembl_Gene_ID
Caption: Source Data
Genes (78): NFYA, BMAL2, MAFG, NFKB1, ATF4, RARA, RXRG, MLX, HIF1A, DACH1, HOXB7, HMGA1, EGR1, FOSL2, FOSL1, ETS1, BMAL1, ARNT, MYC, DR1, NR4A2, REL, NR4A1, SMAD5, ESR1, ATF2, MAFK, NR1H2, MAX, IKZF3, MXD1, GATAD2A, SAFB, FOSB, TP53, HSF2, NR1I2, RELA, DLX2, JUN, NCOA1, ESRRG, E2F1, HOXA5, RXRA, NR2C1, CEBPG, NR1H3, ATF3, E2F4, IRX4, GLI3, GATA1, DDIT3, ESR2, NCOA3, NR1H4, SMAD1, FOS, PPARA, IRF9, HNF4A, NR0B1, HINFP, CREB3, NFYB, VDR, HOXC8, PIN1, RARG, RARB, ZNF24, PPARD, PPARG, MAFF, ESRRA, NR2F1, SMAD3

Column: 41467_2023_42445_MOESM6_ESM.xlsx-Figure_3e-TF2; 41467_2023_42445_MOESM6_ESM.xlsx-Figure_3f-TF2; 41467_2023_42445_MOESM5_ESM.xlsx-Supplementary_Table_10-TF2; 41467_2023_42445_MOESM5_ESM.xlsx-Supplementary_Table_10-TF2_Ensembl_Gene_ID
Caption: Source Data
Genes (97): IKZF4, DDIT3, PBX1, TP53, HIF1A, MXD1, MAF, RARG, MAFG, RORC, NFE2L1, THAP7, MXI1, RELB, SMAD5, TBP, ZNF446, NR2F2, SMYD3, HOXB7, ZNF281, RXRG, ESRRA, TP63, HNF4A, JUNB, SKI, NR3C1, ESR2, NCOA1, YY1, ISL1, MAFK, MYC, MAZ, IKZF5, MTERF4, MLXIPL, MLXIP, CEBPG, HOXC8, TFDP1, ZBTB32, ZNF133, PCGF2, FOSL1, ZFPM2, MXD4, FOSB, MLX, THRA, SIM2, ZFP91, SMAD3, NR2C2, NR1I3, NR1H3, CLOCK, NR1I2, TWIST2, RARA, FOSL2, PLSCR1, RARB, POU5F1, ZBTB16, USF1, NFYB, IKZF3, NR0B1, MXD3, SMAD1, MBD2, TFDP2, PIN1, FOS, PPARA, TEAD4, NFYC, JUN, PPARG, SIM1, NCOA3, MYCN, SMAD4, NR1H4, POU2F2, MBD3, THRB, VDR, STAT1, TFAP2A, MNT, PPARD, RXRA, RELA, SAFB2

Column: 41467_2023_42445_MOESM6_ESM.xlsx-Figure_3h-TF
Caption: Source Data
Genes (101): NFE2L1, POU2F2, ISL1, STAT1, JUN, THAP7, HOXB7, MNT, RELB, FOSL2, RARG, MYC, SIM2, NFYC, VDR, SIM1, MXD3, PIN1, NCOA3, SMAD1, DLX2, MXD4, MAFF, SMAD3, HSF2, DDIT3, POU5F1, IKZF5, PLSCR1, ZNF281, FOSB, REL, NR1H3, BMAL2, TBP, HNF4A, NR0B1, RARA, MTERF4, THRA, MAFG, IRX4, NR2C2, E2F4, DR1, ATF4, ETS1, NR1I3, PCGF2, MLX, ARNT, RARB, SMYD3, PPARG, MAZ, RELA, MAF, SMAD5, MYCN, NFYB, MAFK, CREB3, ZBTB16, IKZF3, NR1H4, ZBTB32, TFDP2, HIF1A, MXD1, NR2F1, MBD3, TFDP1, E2F1, ATF3, RXRG, NR1H2, NR4A2, ZNF133, ESR1, FOS, NR1I2, HINFP, MAX, JUNB, NR3C1, ESRRG, ESR2, MXI1, CEBPG, TP53, HMGA1, HOXC8, THRB, ZFP91, NCOA1, RXRA, ATF2, ESRRA, PPARA, SMAD4, MLXIP

Column: 41467_2023_42445_MOESM6_ESM.xlsx-Figure_4d-bait
Caption: Source Data
Genes (24): IL26, TNFSF8, CSF1, CSF2, CXCL5, XCL2, CXCL2, IFNL4, IL18, CCL3L1, CXCL10, TNFSF14, CCL14, IL12A, KITLG, XCL1, IL37, CCL15, IL34, CXCL3, CXCL8, IL36A, IL21, PF4V1

Column: 41467_2023_42445_MOESM6_ESM.xlsx-Figure_5c-Network_edges
Caption: Source Data
Genes (8): RBPJ, ATF3, IRF1, GTF2B, THRA, E4F1, DDIT3, E2F4

Column: 41467_2023_42445_MOESM6_ESM.xlsx-Figure_5c-Network_nodes
Caption: Source Data
Genes (13): THRA, TFAP2A, RELA, GTF2B, TF, ATF3, E4F1, IRF1, ZNF281, DDIT3, E2F4, CEBPG, RBPJ

Column: 41467_2023_42445_MOESM6_ESM.xlsx-Figure_5c-Unnamed_6
Caption: Source Data
Genes (13): E4F1, GTF2B, IRF1, ZNF281, TFAP2A, RELA, HBZ, E2F4, ATF3, CEBPG, THRA, RBPJ, DDIT3

Column: 41467_2023_42445_MOESM6_ESM.xlsx-Supp_Figure_8b-bait_gene
Caption: Source Data
Genes (10): IL10, CCL2, CCL15, IL32, IL23A, TNF, IL18, CSF2, CXCL8, TNFSF15

Column: 41467_2023_42445_MOESM5_ESM.xlsx-Supplementary_Table_1-Bait_Gene
Caption: Supplementary data
Genes (185): IL9, CCL3L1, DCC, CCL15, RHOH, CDKN1A, CCR7, CCL20, IL34, HRAS, IL12A, CX3CL1, CXCL11, KIT, CDH2, IL16, CCL5, EPHA3, CXCL13, CCL26, BMP5, TLX1, IL21, XCL2, CCL14, MET, GAL3ST1, IFNA14, AOX1, TNFSF13, ZNF28, HSPA1L, LCK, CSF1R, CCL24, APOBEC3B, TNFSF8, COL1A1, CXCL8, CCL4, USP44, LTB, SGK1, IFNG, KLK2, HSD17B1, CBFA2T3, IL10, TNFSF13B, IL25, CCL3, IFNA16, IL23A, COL3A1, FGFR2, PDGFB, HLA-DRB1, CDKN2A, CD79A, SYK, LEF1, IL1B, IL31, IL17A, IFNL4, TNFSF9, CCL7, IFNL1, AFF2, EGFR, CXCL9, IFNA5, IL36B, IFNA10, TNF, TNFSF18, IFNA21, PAX3, IL5, CXCL10, PTCH1, IL37, IL3, PTPRD, CCL22, IL15, AFF3, TERT, TMPRSS2, CDH17, IL7, NRG1, GAS7, ID3, CCL4L2, OLIG2, LSP1, IFNB1, CCL1, ERBB2, TNFSF15, EPHA7, SRGAP3, DCTD, ACSL6, CXCR4, MYC, CCL8, HLA-A, LTA, CXCL3, IL18, IRS4, CCL13, IL6, IL17B, IFNA1, IL12B, IL36G, CCL19, FAT4, CXCL2, TRIP11, TOX3, PF4V1, TNFSF14, IFNK, IL32, CXCL17, IFNA17, JUN, CCL25, CXCL5, KITLG, GPC3, FLT3, SRC, IL17F, FOXO1, MECOM, TNFSF12, TNFSF10, HNF1A, TP63, IL36A, ERBB3, IFNA7, LRIG3, IL22, PAX5, TNFSF4, CSF2, RUNX1, FRY, FOXL2, FGFR3, IFNA2, XCL1, CSF1, CCL23, IL33, IFNA6, IFNA4, IL20, LCP1, IFNA8, CCL27, IFNL3, CCL11, CCL28, PTPRB, CCL18, PPARG, SOX21, CCL21, CCL2, IL26, NR4A3, CCND3, STAT3, PAX7, OSM, IL1RN, IFNA13, CCND2

Column: 41467_2023_42445_MOESM5_ESM.xlsx-Supplementary_Table_1-Ensembl_Gene_ID
Caption: Supplementary data
Genes (185): IL3, APOBEC3B, ACSL6, TNFSF12, CCL24, SYK, HLA-A, IL17A, TNF, LEF1, IFNA4, IL36A, LSP1, CD79A, BMP5, TERT, KIT, IRS4, IL22, TNFSF9, CCL3, ERBB3, FAT4, TNFSF13B, IFNA2, TLX1, CCL15, CX3CL1, CCL23, LTB, LCK, CCL25, PAX7, NRG1, IFNA14, FRY, TNFSF18, CSF1R, CXCL13, DCC, FGFR3, IL34, HRAS, EGFR, IFNA1, IL16, IL32, IFNL1, COL1A1, TP63, LTA, PTCH1, PDGFB, CXCL11, CCL28, LCP1, ERBB2, IFNA21, TNFSF14, CCL26, IFNL3, LRIG3, CXCL9, SOX21, FOXO1, JUN, CCL20, IFNA13, PAX3, CCL27, EPHA7, MET, PTPRB, IFNA5, IFNB1, CSF1, CCND2, IL6, SRC, IFNA17, IFNL4, PAX5, FGFR2, PF4V1, IFNA7, HLA-DRB1, IL17B, IL12B, IL7, IL33, CXCL10, AFF3, CDH17, CXCL8, IL36B, CXCL5, TOX3, IL37, CXCR4, KLK2, CCL13, CCL2, CCL21, CDH2, TNFSF10, IFNA10, TNFSF13, CCL4L2, RHOH, CCL19, IFNA6, TRIP11, PPARG, IL36G, ID3, CXCL17, OSM, SRGAP3, GAL3ST1, MYC, IFNA16, XCL1, EPHA3, IL1B, IL5, STAT3, CCL14, GAS7, DCTD, XCL2, CDKN2A, TNFSF15, IL31, OLIG2, IL9, IL23A, CCL3L3, FOXL2, CCL11, CCND3, CXCL2, GPC3, MECOM, CCL1, NR4A3, PTPRD, ZNF28, IFNK, IL18, SGK1, TMPRSS2, RUNX1, CDKN1A, CBFA2T3, CCL5, IL20, AFF2, CCL7, CCL22, KITLG, TNFSF4, IL26, IL1RN, IL25, IFNG, CCR7, IL21, AOX1, CCL8, HSPA1L, COL3A1, CCL18, CXCL3, FLT3, IL12A, USP44, TNFSF8, IL10, IL17F, IFNA8, CCL4, HSD17B1, IL15, HNF1A, CSF2

Column: 41467_2023_42445_MOESM5_ESM.xlsx-Supplementary_Table_2-TF; 41467_2023_42445_MOESM5_ESM.xlsx-Supplementary_Table_2-Ensembl_Gene_ID
Caption: Supplementary data
Genes (11): ATF2, NFKB1, RELA, FOSL1, FOSB, FOS, JUNB, RELB, REL, JUN, FOSL2

Column: 41467_2023_42445_MOESM5_ESM.xlsx-Supplementary_Table_3-TF1; 41467_2023_42445_MOESM5_ESM.xlsx-Supplementary_Table_3-TF1_Ensembl_Gene_ID
Caption: Supplementary data
Genes (9): ATF2, REL, FOSL2, NFKB1, FOSB, FOS, RELA, JUN, FOSL1

Column: 41467_2023_42445_MOESM5_ESM.xlsx-Supplementary_Table_3-TF2; 41467_2023_42445_MOESM5_ESM.xlsx-Supplementary_Table_3-TF2_Ensembl_Gene_ID
Caption: Supplementary data
Genes (9): RELA, REL, JUN, FOSB, JUNB, FOS, FOSL2, FOSL1, RELB

Column: 41467_2023_42445_MOESM5_ESM.xlsx-Supplementary_Table_4-TF1; 41467_2023_42445_MOESM5_ESM.xlsx-Supplementary_Table_4-TF1_Ensembl_Gene_ID
Caption: Supplementary data
Genes (10): RELA, ATF2, NFKB1, REL, FOSL1, FOS, FOSB, FOSL2, JUNB, JUN

Column: 41467_2023_42445_MOESM5_ESM.xlsx-Supplementary_Table_4-TF2; 41467_2023_42445_MOESM5_ESM.xlsx-Supplementary_Table_4-TF2_Ensembl_Gene_ID
Caption: Supplementary data
Genes (9): RELB, ATF2, JUN, FOSL2, JUNB, FOS, RELA, FOSL1, FOSB

Column: 41467_2023_42445_MOESM5_ESM.xlsx-Supplementary_Table_5-TF1
Caption: Supplementary data
Genes (248): ZNF174, ZNF397, AKAP8, ARID5A, GATA2, MBD3, FOXH1, ATF3, ZHX1, ATF4, MAF, FOXG1, MAFK, ASCL1, LYL1, OLIG1, ETS1, E4F1, KLF6, NR4A2, ZNF24, SETDB1, ARID3A, FOSL2, LMX1A, EGR1, ARNT2, RELA, ZHX2, HSF2, MEOX2, MAX, DRAP1, BMAL1, ZBTB16, PCGF6, ESRRA, ZNF212, GATAD2A, LCOR, SAFB, GRHL2, E2F1, EPAS1, GRHL1, MSX1, NFKB1, JUN, IKZF1, TERF1, HNF4A, MAFG, FOXO3, SKI, NR1H4, HOXB7, MECP2, E2F5, ESR2, TFDP1, NR1D2, TOPORS, SREBF2, VDR, CENPS, TAL1, NKX2-5, NR2F2, ADNP, MXD1, SMAD1, E2F3, HESX1, BACH2, MYOG, MYB, SMAD4, FOS, HINFP, RXRB, ATF6, FOXM1, DACH1, FIZ1, JUNB, BATF2, FOSL1, MEOX1, BCL11B, HOXA5, SMYD3, ERG, POU2F2, ETS2, NR2F6, ISL1, IRX4, MEIS2, MEF2C, RARG, PHF1, BACH1, NCOA3, IRF9, ETV6, KDM5B, NR1I3, IRF8, RBCK1, GTF2I, GATA1, HIF1A, NCOA2, PBX1, STAT1, MECOM, IRF4, NR1H3, SP1, RORC, BATF3, SMAD5, NPAS2, BHLHE40, ESRRG, IKZF3, ATF7, RARB, TCF21, RARA, NEUROD1, DR1, ELK4, PPARA, E2F6, CDX1, NR1H2, MBD1, GLI2, GATAD2B, IKZF4, TBP, GLI1, CEBPA, POU5F1, KLF5, PAX3, RXRG, PIN1, HNF4G, NKX3-1, GATA4, CXXC1, FOSB, NR2C1, PPARD, SRF, DDIT3, TP53, SALL1, TFAP2A, NFYA, PPARG, ARNT, SKIL, NR1I2, POU3F2, SATB1, MBD2, RBPJ, NR5A2, NR4A1, BPTF, TCF12, L3MBTL1, NR4A3, MXD3, MITF, REL, SOX4, PITX1, SREBF1, ZSCAN21, E2F2, NR2F1, CENPB, HMGA1, GTF2B, DNMT1, HMGA2, HOXC8, DLX2, ZBTB48, BAZ2A, PRDM2, MYCN, ZNF446, IRF1, TP63, CEBPE, LEF1, CEBPZ, IKZF5, CEBPB, AR, GLI3, CENPX, BATF, NFYB, CLOCK, FLI1, TCF4, HBP1, HIC1, MYOD1, CREB1, MAFF, BCL6, TCF3, BCL11A, AHR, POU2F1, NR5A1, MLX, POU2AF1, HOXB1, SHOX, GATA3, DBP, PATZ1, CREB3, ATF2, KLF9, BMAL2, ESR1, NR0B1, E2F4, STAT3, NR3C1, FOXP3, MYF5, MYC, CEBPG, NCOA1, RUNX2, RXRA, ZBTB17, SMAD3
